Source: Rummagene, which extracts columns of genes from supplementary tables. Genes are given as human symbols even where the study used another organism, and not in the table's order.

Genes (21): PDHA1 UQCRC1 LDHB ETFA FGB ACOT2 ACADS MYL3 PRDX6 CKM DLD SUCLA2 ACADL IDH3A ECH1 SOD1 EPHX2 MYL2 MDH2 AK1 TPI1
Column: nutrients-13-00330.nxml--Gene_Name
Caption: Detailed data concerning the differences in protein expression and protein identification are presented in **Table 3**  Differentially expressed protein spots between the standard (STD) and high-fat diet groups (SFA, 14:1, 5:1) in mouse cardiac muscle. Proteins were grouped according to their known biological processes. Spot numbers in the table correspond to the numbers in Figure 1 (2-DE proteome map) and Figure 3 (Heat Map)MYL2MYL3AK1CKMMFGBTPI1LDHBIDH3ASUCLA2MDH2PDHA1ETFAUQCRC1ACADSACADLACOT2ECH1DLDSOD1PRDX6EPHX2

Paper: PMC7911225
